Paper: PMC9768582 (part 2 of 2)
Gene lists read by software from the paper's tables and supplementary files (Rummagene). Names were converted to human gene symbols, whatever the organism studied; row order is not kept.

Column: mmc3.xlsx-Table_S4-Unnamed_10
Caption: fetuses were largely overlapping (Figure S3B), with a total of 21 cell clusters identified (**Table S4**)  Table S4. Single-cell markers used for progenitor cluster identification
Genes (206): AP2S1, GAPDH, MRPL33, COX6B1, SAMHD1, RHOG, TPM3, RAC1, LGALS3, BRI3, VSIR, TNFSF13, MRPL41, S100A10, RRM2, TPI1, IQGAP1, CFL1, SERPINA1, CSTA, SERPINB10, CTSB, PLA2G7, FOS, COTL1, PSTPIP1, MSN, ACTR2, PRAM1, CTSS, LST1, YWHAZ, PRELID1, AGTRAP, IFI27L2, CD52, MSRB1, FGR, ARRB2, CKAP4, PLXNB2, TMSB4X, KCTD12, ARHGDIA, FCGR1A, OAZ1, FYB1, ATP5F1E, CIMAP1B, SLC2A3, FOSB, ICAM3, CTSD, ITGAM, RAB11FIP1, NDUFB7, TCIRG1, LAMTOR4, CAPG, MTCH2, PPP1CA, RETN, BIN2, PLEKHJ1, MGST3, SLC16A3, CYRIB, SERPINB1, S100A6, TSPO, S100P, ANXA6, CHMP2A, ANXA5, S100A8, VIM, ADA2, CAST, GIMAP4, CAPN2, CLEC4A, LAPTM5, TKT, TMSB10, ANXA2, AIF1, IFI30, LYST, CFD, HCK, APLP2, PGD, IL13RA1, AHNAK, PPT1, PFN1, ACTR3, CAMP, TYROBP, RDH5, CAP1, ATP5MG, CRIP1, STING1, FTL, PYCARD, IFI16, HMGB2, KLF4, UNC93B1, BTG2, S100A4, MRPL23, MBD3, GADD45B, DPH2, MYO1G, ZFP36, COX8A, PTPRC, PLBD1, LYZ, SQOR, CFP, TAGLN2, ZYX, F13A1, LSP1, NCF2, MYH9, GABARAP, PSMB3, GPX1, CPPED1, MS4A6A, COX4I1, GLIPR2, FGL2, IGSF6, H2AJ, FLNA, CASP1, FCN1, DAZAP2, PEPD, SAT1, NDUFA2, ALOX5AP, GNB2, DENND2A, GRN, EMP3, PSAP, ELOB, ANXA1, EFHD2, TGFBI, CCL3, IL6R, MT1M, LCP1, IL17RA, PRR13, VCAN, ATP5F1D, CTSZ, GLTP, ACTB, RGS19, KLF6, CYBA, YWHAB, GLRX, JAML, MVP, MPEG1, GMFG, CYP11A1, MYL6, NFKBIA, PARP6, AZU1, SELPLG, PTPN6, CD63, LAMP1, CORO1A, PLP2, MT-ND3, CSF1R, CYBB, DBNL, MYO1F, IRF5, PRDX5, MT-ND2, CDC42EP3, FES, GPSM3, TUBA4A, STAC3, CST3, RNASE6, ITGB2, S100A9, PLD3

Column: mmc3.xlsx-Table_S4-Unnamed_11
Caption: fetuses were largely overlapping (Figure S3B), with a total of 21 cell clusters identified (**Table S4**)  Table S4. Single-cell markers used for progenitor cluster identification
Genes (318): CD83, SQOR, VSIR, SLC2A3, RENBP, ZFP36L1, TNFAIP3, FOS, MYO1F, CD14, TPM3, GLRX, FOSB, LGALS3, LYZ, HEXB, LRP1, VASP, ARF5, IFNGR2, STAC3, RAC1, AP2S1, S100A8, ADGRE5, MSN, CD86, NCF2, TAGAP, SAT1, G0S2, KLF6, RAB2A, ANXA1, ACTR3, NFKBIA, MCL1, RASSF4, EVI2B, MT-ND3, CAPG, ARPC3, ACTR2, IFT57, CSF1R, CORO1A, RGS1, HNMT, ANXA5, ARRB2, SAMHD1, IFI27L2, CYP11A1, MSRB1, LAMTOR4, MTCH2, PRDX5, CDC42EP3, PLD3, DHRS7, VCL, LYN, IL17RA, CD163, SMAP2, CAMP, PRCP, OSTF1, PTGS2, PEPD, GADD45B, STK4, LIMD2, SYK, CYBB, PFN1, GLTP, CDC42, TWF2, RHOG, ANXA11, MS4A6A, JAML, SELL, BTG1, FGL2, DOCK8, TIMP1, DUSP1, IFI16, PABPC1, DSTN, AHNAK, KDM7A, GLIPR2, NXPE3, HCLS1, ATP6V0D1, SELPLG, SGK1, QPCT, NAGK, TYROBP, TNFRSF1B, GPR65, CAP1, SOD2, CTSS, JDP2, HCK, CPVL, TSPO, BHLHE40, TCIRG1, MAP1LC3B, PECAM1, S100A6, S100A9, PLA2G7, PSTPIP1, SLC11A1, TUT7, CD1C, ALOX5AP, MT1M, TPP1, CD74, GIMAP4, VEGFA, CTSB, SEMA4A, ICAM3, RHOB, SERPINA1, TM6SF1, BTG2, PRELID1, ADRB1, SERPINB10, VIM, MIDN, KLF10, TNFRSF21, BCL2A1, RABAC1, TMSB10, RGS2, IL1B, YWHAB, CASP1, FTL, CD68, PSAP, ALDH1A1, BRK1, TALDO1, IL13RA1, PLP2, FGR, CYRIB, TNFSF13, MGST3, TNFSF13B, CYBA, PGD, SDCBP, MX2, LAMTOR2, RNASE6, FCER1G, RETN, SERPINB1, ZFP36, SLC2A6, TMSB4X, STING1, IL6R, YWHAZ, NDUFA2, TGFBI, CSTA, S100P, PID1, VCAN, RAB11FIP1, ATP6V1B2, CLEC4A, CFL1, ATP5F1E, PTPRC, CAPZB, OAZ1, CDKN1A, SIRPB2, KCTD12, GPX1, PPP1R15A, CFP, MBD3, IFI30, GSTP1, PLXNB2, KLF4, DDIT4, ARHGAP30, ZYX, TKT, PADI2, LDHA, CDC42SE1, PTPN6, AIM2, ANG, IQGAP1, PTPN18, NCF1, GPSM3, ITGAM, LCP1, S100A10, SNX10, ACTB, F13A1, SKAP2, PILRA, DUSP18, REEP5, CTSD, DGCR2, TPI1, CFD, EFHD2, DBNL, AOAH, EMP3, LST1, IL1RN, B2M, CCL4L1, FYB1, MEGF9, GNB2, CREG1, CD44, ADA2, RGS19, POLD4, RDH5, GADD45G, BIN2, RNF149, CAST, DAZAP2, MEF2A, SAMD9L, ARL2BP, IL10RA, PRR13, MPEG1, APLP2, MARCHF2, PLBD1, CCL3, PYCARD, CARS1, DPH2, AIF1, CAPZA2, FCGR1A, CTSH, LSP1, PARP6, CPPED1, FLNA, LAPTM5, EHD1, ITGB2, IGSF6, SLC16A3, FCN1, MYO1G, YPEL3, IRF5, PGAP6, ANXA2, NDUFB7, FTH1, COTL1, C5AR1, CD37, S100A4, FES, NFAM1, FN1, OLFM1, AGTRAP, GRN, CD52, MAP2K3, HACD4, BRI3, SLC7A7, GCA, ZNF703, LYST, LRRK2, NINJ1, CTSZ, TREM1, ANXA6, MYH9, CST3, GABARAP, COX8A, TRIB1, GMFG, MYL6, RAP1A

Column: mmc3.xlsx-Table_S4-Unnamed_12
Caption: fetuses were largely overlapping (Figure S3B), with a total of 21 cell clusters identified (**Table S4**)  Table S4. Single-cell markers used for progenitor cluster identification
Genes (240): NAGK, GADD45B, IQGAP1, MTPN, FGR, SEMA4A, S100A6, MX1, CAPG, CASP1, CAMP, PYCARD, LDHA, HIP1, RAP1A, OAZ1, ACTB, ADAP1, JAML, OGFRL1, ADD3, DBI, CD4, GPSM3, HVCN1, ITGAL, IGSF6, SH3KBP1, GRN, APLP2, LSP1, PPM1J, PADI2, AKR1B1, SLAMF9, CSF1R, PSAP, HCLS1, AHNAK, TAGLN2, YWHAZ, CFL1, JAK2, CD1C, SAMHD1, PFDN2, OSBPL11, CDK2AP2, SDF2L1, ACTG1, TYROBP, PLD4, FLNA, TNNI2, SCPEP1, ARPC3, LTA4H, MX2, DHRS9, BATF3, ACTR2, BHLHE40, MGAT1, CD53, GABARAPL2, RPS6KA4, IFI30, LCP1, SEL1L3, FGL2, GLTP, EFHD2, GPX1, GRB2, MCUB, PLBD1, RDH5, RGS2, UNC93B1, SPNS3, MYL6, DDIT4, S100A4, SHE, OLFM1, CCR2, TUBB2B, MYL12B, FGD2, COX17, RNASE6, OTULINL, ARHGAP17, IRF5, PAK1, CPPED1, ARL4C, REL, ANXA1, NRM, IFI16, CST3, REEP5, MVP, MICAL1, POU2F2, SIGLEC5, FAM107B, CAST, FKBP15, IL6R, BLOC1S6, DBNL, PPM1G, KCTD12, CSTB, S100A10, CFP, NFKB1, CTSS, ANXA2, MACROH2A1, TBC1D8, FCN1, PTPRC, SELL, ARHGAP30, STAC3, VAMP8, RAB31, RAC1, ID2, MAP2K1, TMEM109, LAP3, PTPN6, EMP3, TPM3, IFNGR1, ACTN1, CRIP1, OSTF1, PLP2, MYO1E, LRRK2, GGA2, GPR183, LAMTOR2, ERP29, POLD4, CD52, MT2A, APOBEC3F, CD74, IL10RA, PRCP, TMSB4X, FDFT1, SELPLG, CTSZ, METRNL, CAP1, ITGB7, H2AZ2, HNMT, FCER1A, PARVG, RAB11FIP1, VIM, PPT1, BID, B2M, ALOX5AP, AIF1, LGMN, COX8A, ZFP36, PLEKHO1, MS4A6A, PSMB10, HMOX2, ACTR3, CAPN2, GSN, MGST3, BIN2, ARF6, ITGB2, NAGA, MYO1F, BIN1, TIMP1, SPCS3, CD63, OSBPL8, SLC25A43, LPXN, GAS6, ABI3, CCDC88A, GLIPR2, CORO1A, CYBB, COTL1, IRF8, CD86, SLC38A1, CLEC12A, DOCK8, KLF4, PLEKHJ1, DDT, PSMB8, IL13RA1, NIBAN1, PTGER4, CA9, GABARAP, ANXA5, MRPL33, RGS1, CYBA, CLEC4A, ARPC2, TMSB10, MT1M, PSME2, GPR65, LY6D, FNBP1L, DPYSL2, IKBIP, KIAA0930, LAT2, CYRIB, RB1, PID1, FES, TIFAB, CCDC50

Column: mmc3.xlsx-Table_S4-Unnamed_13
Caption: fetuses were largely overlapping (Figure S3B), with a total of 21 cell clusters identified (**Table S4**)  Table S4. Single-cell markers used for progenitor cluster identification
Genes (221): ZNF706, PLP2, DCK, CDK2AP2, THBD, CTSZ, GGCT, CRIP1, NAPA, RRBP1, CYTH4, RIPOR2, LAIR1, CCDC186, SAMHD1, GPR183, H4C3, IKZF1, CYFIP2, PACSIN1, TYROBP, RNASET2, TPM4, TIPARP, UNC93B1, IRF7, KIAA0040, ADA2, SDF2L1, LGMN, DIPK2A, RB1, UHRF1, ST6GALNAC4, LAG3, CLNK, ZFP36, SEC11C, PPIB, CCDC50, NUCB2, RAB15, FYB1, SMIM14, CYBB, IGFBP7, ITM2C, SUSD1, UGCG, OSBPL8, PDIA4, HERPUD1, TCF4, MED13L, MBNL1, ROGDI, CBX4, LPGAT1, H1-3, RABAC1, PLA2G2D, CHST12, RPS6KA4, PTBP3, ITGB7, SH3KBP1, SEC61B, SPCS2, MAP2K6, H1-5, CXXC5, FCHSD2, RPS11, PPP1R14A, BBX, PPM1J, SNX18, SEC61G, PTPRS, ACTG1, GAS6, DDIT4, LYN, SATB1, RUBCNL, GADD45B, HSP90B1, ANXA1, CD74, ZDHHC17, SORL1, NCOA3, DERL3, TBC1D8, COPZ1, CD164, FCRLA, LILRA3, SOX4, SNX9, CFL1, SH3BP5, LSP1, ID2, LITAF, CD4, GPX1, SELL, ATP6V1G1, FOXRED1, YWHAZ, PLIN3, VAMP8, ATP13A2, CD53, SPCS3, KIF5B, CNPY3, NAGK, LMAN2, KLF6, CYBC1, SP100, CD52, MTPN, SERPINB9, GPD1L, HS3ST1, ETS1, RNASEH2B, IRF8, SEPHS2, KLF13, ADA, PHB1, APOBEC3F, UBE2S, TMSB10, CTSB, UBE2J1, GRN, CDV3, ID1, DDX5, BTG1, DCN, MACROH2A1, IDH2, IL7R, SUB1, PTGER4, LY6D, ERP29, STK17B, GZMB, TNNI2, MYO1E, CBFA2T3, RUFY3, RAB8A, DAP, KLF10, CDK5R1, PLD4, GSN, SDHB, GNA15, PIK3AP1, NGFR, MSRB3, SASH3, TIGIT, HCST, MZB1, UCP2, MYL12B, CTSC, JCHAIN, PLAC8, CORO1A, ADGRG5, YPEL5, PSMB8, IDH3G, SPCS1, CXCR4, MANF, SULF2, SEL1L3, CRELD2, DCPS, LENG1, HIP1, CYSLTR1, TXN, TGFBR3, ID3, MPEG1, BLNK, SLC25A43, LCP1, DAB2, KCTD5, ACTB, LAT2, IFNAR2, IFNAR1, ERGIC2, FAM107B, CD38, RFLNB, PDIA6, STX7, PCLAF, NGLY1, PSMB9, BCL11A, MGAT1, NCF1, OPN3, CYB561A3

Column: mmc3.xlsx-Table_S4-Unnamed_14
Caption: fetuses were largely overlapping (Figure S3B), with a total of 21 cell clusters identified (**Table S4**)  Table S4. Single-cell markers used for progenitor cluster identification
Genes (146): DIPK1B, APOC1, TNFRSF8, SPINT2, RNF130, PLXDC2, IARS1, SMKR1, RALB, SOD2, LRRFIP2, ZFPM1, LXN, NPL, HYAL3, COXFA4, SERPINE2, CALY, FLI1, MLLT3, COMT, RNF167, LMO2, GP9, SLA, RGS18, HBQ1, NFATC3, TM7SF3, CD47, CNST, BLVRB, CLIC1, BEX4, NFE2, HSH2D, CPA3, SOD1, BNIP3, ZBTB16, RAB27B, MEIS1, RAB8A, CTNNBL1, CMAS, TPM4, ALDH1A1, SEPTIN5, RAMP1, DHRS3, LEPROT, IL1B, PTPN11, ESAM, ANKRD9, CLU, TPI1, CD164, TNIK, TREML1, TMEM9, PAOX, PRDX6, NRGN, ENSA, TCEAL4, ATP2A3, HSP90AB1, MLLT11, TNFRSF14, LIMS1, PARVB, PRDX4, GUCY1A1, RAB6B, TTYH3, P2RX1, CDK2AP1, ADGRG1, UNC13D, SNAP23, VASP, FN1, FADS2, GSTM3, TLN1, PTGER3, NT5M, TESC, PLEK, GCSAML, PGRMC2, SMIM1, GATA2, HDAC2, GFI1B, SLC22A17, NT5C3A, PDLIM1, GATA1, ARHGAP18, TIMP3, TAGLN2, RSU1, GMPR, ZMYND8, MAGED2, SNRPN, UROD, INKA1, RAP1B, FADS1, GSE1, RGS10, CSF1, MPIG6B, GSTP1, TPM1, TGFB1, NDFIP1, PTOV1, TXNL4A, FHL2, NAE1, CD63, SLC40A1, ZNF33A, PGAP4, EHD3, MMRN1, DLK1, PRDX1, FGFR1OP2, HEMGN, TGFB1I1, AMD1, ARHGAP22, PECAM1, TIMP1, CALD1, DIRAS1, CAVIN2, CD46, ST6GALNAC4, GNG11, RAB37

Column: mmc3.xlsx-Table_S4-Unnamed_15
Caption: fetuses were largely overlapping (Figure S3B), with a total of 21 cell clusters identified (**Table S4**)  Table S4. Single-cell markers used for progenitor cluster identification
Genes (118): PSMA6, TMEM131L, TXN, NGLY1, MCM6, CAPN3, UNG, RHOBTB3, LITAF, GRK2, UCK2, PPA1, NASP, CD79A, DNTT, MARCKS, CD200, CDCA7L, PRKDC, TNFRSF1B, ARPP21, UBE2L6, BEND5, EGFL7, RNASEH2B, RAG1, RHOH, CD69, C1QBP, CD9, DBN1, MCUB, MARCKSL1, SNX29, TCF4, BLNK, SOCS2, PSMB8, PALM2AKAP2, SELL, LEF1, MRPL14, NUDT5, GBP3, BCL11A, DCK, MZB1, HSPD1, CYFIP2, EDEM1, PLEKHM1, CCND3, VPREB1, ZCCHC7, P2RY8, TOP2B, CHCHD10, MED13L, DUSP6, PSME2, PTP4A3, OAS2, PLAAT4, NT5C2, MCM3, IGFBP7, CPNE7, KCNE3, PSMA2, UHRF1, MCM4, SATB1, TAPBPL, PMAIP1, CMTM7, TIGAR, STK32C, ERGIC1, PSMB10, CDK6, CD3G, IL7R, ACTG1, STMN1, DUSP4, CARHSP1, MYCBP2, JUP, HMGB1, ARHGAP25, IL2RG, CD3D, MYLIP, ITGA6, PAG1, CHST15, ATF5, UHRF2, ADA, IRF1, PSMB9, PXK, SH3BP5, LAT2, MYC, SORBS3, PSIP1, CDCA7, RFLNB, MEF2C, PSME1, CIB1, AKAP12, ID3, PAIP2, CASP12, MPP1, SORL1

Column: mmc3.xlsx-Table_S4-Unnamed_16
Caption: fetuses were largely overlapping (Figure S3B), with a total of 21 cell clusters identified (**Table S4**)  Table S4. Single-cell markers used for progenitor cluster identification
Genes (138): KLF13, APOD, HNRNPH1, CHCHD10, GMFG, FOXO1, MT-ND4L, KIAA0040, SH3BP5, ZNF22, CARHSP1, MGAT4A, ESR1, ERG, H1-10, TMEM123, MDM2, CTSH, VPREB1, EGFL7, PLA2G15, MARCKS, DNTT, PRSS55, RASAL2, SPCS2, CHP1, PTP4A3, YPEL3, BLNK, COL6A3, H2AX, ATP1B3, MZB1, AKAP12, PNMA1, CHD1, HDGF, REXO2, HMGB2, CD53, RCSD1, MTF2, MRPS12, CD9, TCF3, IGFBP7, CDT1, CCN2, AHDC1, RUBCNL, LITAF, ZFP36L1, EIF4H, PARP1, CD79B, SMC4, H2AC6, PMAIP1, TMEM243, PSMB9, WASF2, CXCR4, HNRNPA0, SNX29, MPP1, LTB, STMN1, LAT2, SEPTIN11, CMTM6, CHST15, GNG5, BTG2, PSMB8, GNG11, TRAF3IP2, ID3, GABARAPL2, LAPTM5, RFLNB, KDM1B, PPP3CC, TOP2B, ARPP21, MEF2C, CD19, ATP6V1G1, NBAS, TSC22D3, CD74, PALM2AKAP2, B3GNT2, TCF4, SUCNR1, SLC7A6, PNISR, CD79A, SOD2, DTNBP1, UBXN1, PRR5, LEF1, MCUB, MYLIP, GRK2, RAG1, ADA, ID2, EZR, RETREG1, CDCA7L, TMEM263, MPPED2, SNX2, ZCCHC7, IRF1, SMARCA4, DUSP1, PM20D2, ERGIC1, SLC35E3, FCMR, CCND3, DCK, VPREB3, MRPL14, SUPT4H1, IL7R, CYFIP2, DEPP1, SORBS3, CD69, AK1, CMTM7, EDEM1, MBNL1, APBB1IP

Column: mmc3.xlsx-Table_S4-Unnamed_17
Caption: fetuses were largely overlapping (Figure S3B), with a total of 21 cell clusters identified (**Table S4**)  Table S4. Single-cell markers used for progenitor cluster identification
Genes (338): H2AX, GMNN, CD79A, CKAP2, REEP4, CCND3, ID3, HMGB2, CDC20, SLC7A6, KIFC1, VPREB3, BIRC5, NCAPD3, SPCS2, ANAPC11, TMEM263, HNRNPA0, MAD2L1, CDK1, DBN1, HSP90AA1, ERG, RHEB, ADA, PMAIP1, TCF3, ATP1B3, GRK2, RAD51, EZR, LTB, APBB1IP, RUBCNL, UBE2I, H1-4, PPP3CC, HNRNPA2B1, MGMT, UBE2S, MCM7, MT-ND4L, NDUFAF3, EDEM1, GBP3, CRIP1, LAT2, IGFBP7, MYBL2, H4C3, H3C15, ID2, MGAT4A, CBX5, SPAG5, MYLIP, H2AC12, TMEM131L, PSME1, FBXO5, DNMT1, SH3BP5, PALM2AKAP2, CAV1, KIF4A, TUBA4A, CDT1, TCF4, SGO2, MCUB, CBX3, MAZ, PLAAT4, CEP55, ANP32B, AURKB, NCAPH, CENPF, CMTM7, MKI67, E2F2, DNTT, KIF2C, APOD, MZT1, CENPC, ANP32E, CD69, SUSD4, LIG1, PIDD1, ARPP21, AK1, NUF2, RAD51AP1, TMPO, SUZ12, KIF15, E2F8, MEF2C, SNX29, INTS1, CDKN2D, TUBA1C, PLK1, SEPTIN11, HP1BP3, RASAL2, DUSP6, DYNC2I2, NRM, MPP1, NUSAP1, PTTG1, EZH2, BCL11A, CCN2, LMNB1, H1-3, ASPM, NUDT5, STMN1, CD79B, BANK1, PSMB9, KNL1, CDKN1B, TRA2B, PHGDH, RRM2, NCAPG, CD19, ZCCHC7, BUB1B, ITGA6, HNRNPR, ERGIC1, DEPP1, KIF22, MZB1, SMC4, AHDC1, CHCHD10, CDCA7L, PARP1, IRF1, UHRF1, FOXM1, IQGAP1, KIF20B, MARCKSL1, MDM2, LITAF, CALM3, H1-2, MARCKS, CENPM, CDCA2, DNAJC9, INCENP, SLC35E3, KIF23, TXN, EIF4H, CD9, CYFIP2, TPX2, USP1, UHRF2, DYNLL1, PBRM1, PSMA7, DLGAP5, CIT, PIN1, NCAPH2, CDK5RAP2, PSME2, CCNA2, CXCR4, PCNA, DNAJB1, EGFL7, ERH, SIAH2, CPAP, DIAPH3, SRSF7, BUB3, SAC3D1, MRPL14, SIVA1, RNASEH2B, H4C5, CKS1B, KIAA0040, MNS1, NDC80, PSMB8, SUN2, HMGA1, CARHSP1, NCAPD2, KIF11, H2AZ2, HMMR, LBR, HMGB1, MED30, H1-5, ARHGAP11A, BLNK, TOP2B, SAE1, TAPBPL, PXK, PSAT1, BEND5, FOXO1, HNRNPAB, DBF4, PCLAF, DTYMK, SKA2, H2BC9, SMC2, CCNB1, PTP4A3, TOP2A, PAG1, SRSF2, IL7R, SHCBP1, LMNB2, BUB1, SNRPD1, RFLNB, ZWINT, PSIP1, SMARCB1, CHST15, RAG1, TRIM59, SEPHS1, RAD21, NUCKS1, LEF1, PRR5, HJURP, RABL6, DUSP1, CTSH, CDCA3, ORC6, HNRNPH1, UBE2T, UBB, H1-1, SUCNR1, SYNE2, PRC1, KIF20A, H2AC20, DDX39A, HNRNPD, DCK, BARD1, KPNA2, PKMYT1, NEK2, DEK, CKAP2L, NDE1, HIRIP3, SORBS3, B3GNT2, JPT1, MRPL51, GTSE1, GNG11, KCNE3, CLSPN, NFYB, CENPW, SMC3, CD200, AURKA, LRR1, RANBP1, CCNB2, SNX2, DTNBP1, SMARCA4, HSPA8, AKAP12, CENPE, MAD2L2, PPP1CA, H2AZ1, DNAJA1, HDGF, BRCA1, CFAP73, HNRNPA3, H2AC6, CDCA8, PSMA6, TUBA1A, TUBB, CD72, ATAD2, CKS2, H3C2, CCDC167, CKAP5, AFDN, STK32C, ALYREF, TACC3, MIS18BP1, RNASEH2C, TRIR, CENPU, CDKN3, RRM1, PDS5B, NSD2, TYMS, VPREB1, H1-10, TP73, CTCF, H2AC8, RETREG1, TEX30, SGO1, SPC25, CDKN2C

Column: mmc3.xlsx-Table_S4-Unnamed_18
Caption: fetuses were largely overlapping (Figure S3B), with a total of 21 cell clusters identified (**Table S4**)  Table S4. Single-cell markers used for progenitor cluster identification
Genes (266): ERAL1, TFRC, LYAR, CPOX, ATP5MC1, MYH10, GLRX, TAF1D, RABGAP1L, BLVRB, ITM2A, CASP3, STAR, HSP90AA1, SMKR1, FBXO27, SERPINI1, TST, PLXNC1, RPL4, ANK1, ACADS, SEPTIN6, MIMS2, ADGRG1, PRDX2, METAP2, ARMCX1, HK1, VARS1, LXN, CLU, NIPSNAP2, MTIF2, MRPL24, FADS3, CDK4, CREG1, FKBP4, SELENOH, GLRX2, EIF3D, NFIA, NOP58, PHB1, SLC40A1, WDR43, NECAP2, RREB1, GNA14, ALDH18A1, LDB1, CD47, SLC48A1, TM7SF2, LPCAT3, FAM216A, PRDX1, CPVL, PRDX3, PDCD4, GFI1B, PDIA2, HSPA9, SNX5, APOE, DECR1, ALDH1A1, MLLT11, AK2, STAT5A, YARS1, NFE2, FTH1, MRPS22, DDI2, RGS16, PAOX, MYB, MYL4, TPM1, CANX, HSBP1, MRPL17, SPN, IL37, CSF1, DKC1, RANGRF, PNP, HSPE1, DUSP14, TOMM40, NOLC1, FCGR2B, GLRX5, RWDD4, FADS1, BUD23, CUL7, DTD1, TRIM28, CUL5, MAT2A, PDCD10, THG1L, NOP16, ELOVL5, NT5M, PTOV1, SNX9, GLB1, ORC4, ETFA, CLUH, HBE1, KIT, OPTN, NPM3, HINT1, ODC1, ZMYND19, FBXO7, PPOX, RPS2, ALAD, IPO5, QTRT1, TRMT1, CDH13, NOSTRIN, EBNA1BP2, CYB5A, PXMP2, EPDR1, UROD, TSC22D1, POLR2E, GNL3, SLC38A8, KLF1, NDFIP1, HSPD1, RCC1, HNRNPAB, IFRD2, COXFA4, IARS1, TOPORS, STOML2, HYPK, BIN1, ERBB3, ATP5F1A, NET1, VDAC2, EXOSC7, TLCD4, PSEN2, ISYNA1, HMGA1, STRADB, MGST2, FECH, LPIN2, MFAP2, GATA1, PLIN2, PRDX4, NOL6, IMP4, FHL2, ABHD11, YPEL4, SCN2A, PABPC4, LRPPRC, ALOX15, CMAS, SORD, IMPDH2, UBASH3A, SEC14L2, RPL22L1, HSP90AB1, NPM1, MRPS25, HDAC7, CISD2, REXO2, DIRAS1, RPL12, FBH1, CD2, SOD1, MYC, CTNNBL1, PRKAB1, AP1B1, TRIB2, ZDHHC3, DNAJC9, ZFPM1, AKR1C1, C1QBP, SLC39A8, ISOC2, RAB6B, GPX4, HBS1L, SRM, MED25, GADD45GIP1, ENG, ECHS1, DLK1, SQSTM1, COA1, RSL1D1, HACD1, CBR1, NAE1, P2RX1, RPL37A, ATP5IF1, RHAG, LMO2, TTLL12, TUFM, PIEZO1, HBQ1, RCL1, CCT7, AMD1, BLVRA, PTGES2, UBAC1, DPP4, TBC1D13, GRHPR, FDXR, FADS2, NOL8, CA2, WDR18, KDM5B, HSH2D, TRPV2, YDJC, PMPCA, RARS1, CD84, CD38, TMEM14B, MPIG6B, TBC1D10A, TNFRSF8, ZNF33A, SERINC2, TMBIM1, PDLIM1, PLIN3, EEF2, HMBS, PELP1, MDH2

Column: mmc3.xlsx-Table_S4-Unnamed_19
Caption: fetuses were largely overlapping (Figure S3B), with a total of 21 cell clusters identified (**Table S4**)  Table S4. Single-cell markers used for progenitor cluster identification
Genes (120): SLC39A8, SOD1, GLRX5, SERPINI1, MT-CO2, MYC, HSBP1, FECH, NT5M, NOL8, GATA1, PRDX2, POLR2E, LXN, MT-CO3, GATA2, MCRIP2, CASP3, NDFIP1, HYPK, LDB1, BTF3, COXFA4, PDCD4, ZMYND8, ERBB3, CMAS, FKBP4, HSP90AA1, LPCAT3, BLVRA, NAE1, ALOX15, SNX5, KLF1, PGAP4, ADGRG1, CA2, DDX3Y, BLVRB, RTL8B, ECHS1, ZFPM1, FUOM, DIRAS1, C1QBP, HSPA8, PARVB, GLRX, RAB6B, HDAC7, SERINC2, GADD45GIP1, MLLT11, RNASEH2A, HSPA9, ATP5MC1, SLC40A1, EIF1AY, PRDX1, SMKR1, GNL3, MYL4, CDK4, HBQ1, CSF1, CLU, TMEM14B, GPX4, DKC1, CTNNBL1, TRIB2, ANXA4, MYH10, BNIP3, DLK1, TRIM28, PDCD10, PAOX, SCN2A, HMGA1, NFE2, NUCLEOLIN, APOE, LMO2, SLC48A1, NET1, SLC38A8, SRM, PDIA2, RWDD4, FHL2, PDLIM1, MPIG6B, NOLC1, GFI1B, MS4A2, MIMS2, FADS1, ALDH1A1, MPST, MT-CO1, FADS2, TFRC, RPS4Y1, UROD, ATP5IF1, ODC1, ENG, CPA3, RGS16, MT-ATP6, HBS1L, IPO5, RPS4Y2, TSC22D1, YDJC, STAT5A, FTH1, GSTM3

Column: mmc3.xlsx-Table_S4-Unnamed_20
Caption: fetuses were largely overlapping (Figure S3B), with a total of 21 cell clusters identified (**Table S4**)  Table S4. Single-cell markers used for progenitor cluster identification
Genes (93): KLF6, PUM1, EIF5B, PIK3R1, PPP1R10, HNRNPH1, PRP4K, GTF2B, MAFG, NKTR, MT-CO1, MYCBP2, NXPE3, CHD9, OGT, PTPRC, BDP1, HSPA5, ATP2B4, DDX18, MAT2A, CHP1, TBL1XR1, YPEL5, MOB2, PRKDC, THOC2, PHIP, NAP1L4, MCL1, VCAN, CELF1, PNN, RNMT, WNK1, LUC7L3, CCNL1, NIPBL, AHNAK, ANKRD11, SPN, CSNK1A1, PHF3, PKN2, HSPA14, ZEB2, TARDBP, LENG8, BTG2, MT-CO3, GOLGA4, HNRNPU, SON, BOD1L1, ACAP2, KIFBP, DNTTIP2, TAF1D, SFPQ, CD46, BRD2, HSH2D, EIF5, DDX3X, MT-ND2, BPTF, HELLS, NFKBIA, PRRC2C, MED13L, RSRP1, ZFP36, SOX4, MT-ND3, H2AC6, PHF14, SLC2A3, PNISR, ATXN7L3B, SRSF2, FOSB, AKAP9, PPP1R15A, KLF4, SRSF7, IRF2BP2, EIF3A, MT-ND1, ZRANB2, MBNL1, DDX5, ARGLU1, TMEM259
